Paper: PMC9279134
Source: Rummagene, which extracts columns of genes from supplementary tables. Genes are given as human symbols even where the study used another organism, and not in the table's order.

Column: Table_4.DOCX-0-Node1-gene
Caption: medium credibility of 0.4 (including 0.4) as the threshold to screen the interaction relationship. **Supplementary Table 4**  Click here for additional data file
Genes (95): EIF2S2, PC, TPM3, FBL, SRRM2, SAE1, RPL27A, PRPF19, TXNDC5, SCP2, PPP1R13L, BTF3, TOP1, CDIPT, PGK1, RPS13, LPCAT1, PPIB, RPS14, BPTF, IDH1, SBDS, EEA1, AK4, TMSB4X, TUBA1C, H1-5, RPL31, GAPDH, PDXP, PYGB, ACTR3, PFN1, ZYX, VAPB, TUBB, ACTN4, ADD1, KRT19, HSP90AA1, ERP44, DDX54, TOP2A, FDXR, RPS2, G3BP1, HNRNPL, FLNB, RPS12, HSPE1, PABPC1, GLRX3, RPL6, CTNNA1, CANX, H3C15, MYO18A, HNRNPAB, TSFM, PCNA, RPN1, PCYT1A, UBE2V1, NPM1, FDPS, PRPF4, LMNB2, LYZ, AARS1, STIP1, EEF1B2, TPI1, ANXA1, MBNL1, CBX3, MCM7, PNPT1, PFDN6, PDIA4, KPNA2, RPL24, RPL19, S100A6, MSH6, RNH1, GSTP1, STMN1, AGPS, SSB, ASNS, DNAJA1, RPS4X, EIF5A, SF3A1, RPL15

Column: Table_4.DOCX-0-Node2-gene
Caption: medium credibility of 0.4 (including 0.4) as the threshold to screen the interaction relationship. **Supplementary Table 4**  Click here for additional data file
Genes (94): FBL, RPL27A, RNH1, DNAJB6, CANX, TPX2, SSB, MCM7, EIF5A, CDK5RAP3, ALYREF, IDH1, MSH6, PI4K2A, ZYX, TPI1, BPTF, HNRNPAB, STIP1, CTNNA1, TOP1, UBA1, RPS2, TPM3, UBE2O, ACTN4, HSP90AA1, DDX54, RPL19, HNRNPL, PGK1, AK4, GAPDH, TRMU, CAPG, PABPC1, RPS14, MAPK13, PPIB, TRIM28, FLNB, PCYT1A, SAE1, RPL24, PSMB11, JAK2, RPS13, SCARB2, ERP44, EEF1B2, ADD1, AARS1, DNAJA1, PFDN6, VASP, VAPB, SRRM2, NPM1, SCP2, PDIA4, RPL6, SF3A1, BTF3, RPL18, TSFM, H1-5, RPS4X, PRPF19, TXNDC5, MYO18A, STMN1, RPS12, PNPT1, EIF2S2, LYZ, TOP2A, PRPF4, PTDSS1, H3C15, H2BC12, SCAMP2, GLRX3, RPL15, UBE2V1, TMSB4X, PCNA, TMSB10, TUBA1C, LMNB2, RPL31, RPAP3, CBX3, PFN1, G3BP1
